Source: Rummagene, which extracts columns of genes from supplementary tables. Genes are given as human symbols even where the study used another organism, and not in the table's order.

Genes (10): TP53INP2 BIRC3 TEAD4 RECK CD44 DCC HMMR LYN DAB1 GLI1
Column: v1.xml-Table_1-gene_target

Paper: PMC8219349
